Paper: PMC7889611 (part 5 of 7)
Source: Rummagene, which extracts columns of genes from supplementary tables. Genes are given as human symbols even where the study used another organism, and not in the table's order.

Column: 41467_2021_21346_MOESM6_ESM.xlsx-mTEC_lo-Unnamed_0
Caption: further define heterogeneity within the epithelial compartment, the three epithelial superclusters (Fig. 1d, Epithelium-1, -**2**)  Supplementary Data 2
Genes (1896): BFAR, MBD2, SERPINB1, RPS23, BHLHE41, CPNE8, PPM1K, SAMHD1, BEND5, LARP7, ISOC1, MT-ATP8, TAGLN2, GINM1, CYTH1, MCC, RSRP1, PUM3, IFNGR1, EYA1, MVP, TMEM101, GADD45B, EPCAM, RAMP1, MPHOSPH8, NEDD4, GSDMC, TANK, PFKFB2, KRT18, CXCL16, RSPO3, MT1A, SQOR, TMBIM4, COMT, CD151, TNS4, TAP2, CWF19L2, GRPEL1, TMTC1, FHL2, STXBP6, LAYN, GCNT1, LOXL4, LY6E, PPP1R10, ZNF621, AOPEP, ATRX, LMO2, LRRC1, OSBPL8, TLE2, FOXO3, CEP68, GTF2B, STAT2, COQ10A, TCHH, RERGL, U2SURP, ARID4A, CCNI, GAD1, NHERF1, GSTM2, ZNF354A, SEMA6A, MT2A, CCDC66, FJX1, LCA5, SLC12A8, DMRTA1, LRRC61, TNFRSF12A, HLA-DRB1, ANG, HELZ2, SPIB, SERTAD3, MT-CO2, THRA, KDELR1, SORL1, ATP6V0E1, FOXQ1, HCAR3, PPFIBP2, TLE4, MT-ND5, ARID4B, AZI2, IL6ST, VSIR, PGGHG, EIF2A, TLR1, SLCO3A1, PSMD9, DRAM1, LRP10, ALPK2, CYP3A5, LY96, BST2, CTBS, CTSS, MIMS2, EIF4A2, ERP27, LRG1, PDE7A, TMEM98, CRB2, GALNT3, GXYLT2, DNAJB12, ADCK2, JDP2, SLPI, FIS1, ROCK2, SERINC3, METTL4, CDCA7, ING1, TNIP2, DAD1, CRISPLD2, POLR1D, KIF13A, SDF4, RSL24D1, MAP1LC3B, ARHGEF19, TACC1, SFRP1, RPS4X, IL27RA, UGCG, CCL2, FRAT2, TMEM204, DNAJC4, RAB34, MAT2A, DUSP5, LSP1, KCNN3, CISD3, PCNP, ANKRD10, MAPK13, SMC5, B3GNT5, NMB, PHGDH, COLEC12, CDK14, CLDN7, SCARB1, IKBIP, SGK1, MRPL34, UBC, HLA-DRB5, CADPS2, CCDC47, CIMAP1B, TRADD, SCNN1G, CCDC82, BTG3, GSDMD, SFN, CCM2, EXOC3, MALT1, HBP1, STK17A, HLA-B, NPM2, SPOUT1, GORAB, C1QTNF1, FMO3, AHR, CFAP36, FOXS1, RSAD2, APOC1, CLK1, ACKR1, IFT74, PAWR, TCP1, FGFR1OP2, RAB14, CAPG, MSRB3, TMED1, PDSS2, BATF, TATDN1, MEIS2, MROH2A, CORO1B, IL23A, SLC28A3, SLC41A3, USP15, N4BP2L2, RNF130, ARID5B, DDX24, KATNA1, PTGES3, MT-ND3, PYGL, PPP2R2C, GSAP, IL1R2, CTSA, ARAP2, SERP1, CREB3L1, METTL25, LYPD1, SAMD9L, SCD5, CCDC59, MAF1, FOS, FN3KRP, TMEM243, NCK2, PKM, NMI, SPARCL1, NET1, GABRA5, KLF10, MMP9, SNAPC2, PKP2, DRAM2, SUPV3L1, PRSS23, NT5DC1, LRRK1, RANGRF, FBXO27, SCPEP1, RPS10, DENND6A, IL22RA2, IL2RB, TENT5A, TMBIM1, LAMA3, BRD1, BDH2, ECSIT, ISG15, UBE2S, HNMT, WNT4, IGFBP5, HCAR2, DENND2D, RBCK1, SERGEF, ST3GAL1, KRR1, POU2AF1, FAM13C, IL1R1, CELSR1, RANBP9, LTB, CD40, LRIG1, RAP1B, PHB2, TMCO4, FLYWCH1, ZNF608, SC5D, TSPO, RB1CC1, GOLGA8A, SLC66A3, SYTL3, CYBC1, CYB561A3, CH25H, ABHD6, EIF3D, TGFB1I1, SERPINF1, EAPP, GGT5, CALCOCO2, TM7SF3, H1-0, ANAPC16, PARP9, KRT17, SELENOM, ZBTB38, ORAI3, TTC32, CLK4, RNF19B, ANP32B, SAA4, ITGA2, BORCS7, EEF1D, MARCKSL1, ENC1, GPR108, FHOD3, NAPG, REEP5, TMEM47, APOL1, OTUD1, SH3GLB2, EIF2AK2, PPT1, KIAA0040, RANBP17, HSP90AA1, KCNQ1, LTBP4, SYS1, PLEKHH2, WTAP, CDCP1, PDCD4, ARPIN, AFAP1L2, CEP135, THUMPD1, TMEM109, RGS17, DDX60, RFNG, SLU7, IGSF8, TMEM50A, FBXL3, C11orf96, NDRG4, TMEM268, LGALS3BP, MTSS1, SHTN1, CLDN4, RIGI, MRPS10, CAV2, SIPA1L2, SLC34A2, SAP18, NTRK2, FGF1, COL18A1, RNF39, POU3F1, UBB, TMF1, STAG1, HSPH1, BEND7, PARP8, CRNKL1, NEDD9, ACVRL1, PRRG4, KLF3, TMSB10, TCF15, UBE2D1, RPS27, PTGES, ZNF518B, HIBCH, SPMIP4, CPXM1, ARHGAP10, CAMK2N1, ARRDC3, TAF7, CCL21, HNRNPF, CCN1, ARFIP1, S100A6, SLC12A5, PSMB8, MYO9A, ABTB1, EBF1, IFI16, ZNF217, ADRA2C, TIMP1, CXADR, SULT1E1, SEPTIN10, TXNIP, TAF10, RPL19, PCK2, ICAM1, SP5, NPB, GRAMD2B, TRIM8, LRATD1, AARD, RRAS, CCNG1, LBH, MCAM, CDK18, RPS12, EPAS1, ETFBKMT, RACK1, CYP3A4, TBC1D4, TNC, PHACTR3, CARHSP1, TMEM87A, CXCL3, MPP1, GTF2F2, KIAA1217, TMEM219, CCDC60, PPA1, TMEM80, PRRC2C, NOP53, LGI2, ANKRD9, GALNT1, WASHC3, TMEM140, MAML2, CD46, BTN3A3, LAMB3, CDC14A, UBE2E1, FGF9, MAOA, LNX1, MACROD1, CEP112, ZC3H6, CLN5, CMTM7, HLA-A, TMEM178B, CSNK2A2, MXRA7, TMEM233, BRMS1, ITGA10, ADISSP, NUB1, FAM162B, BMP4, RPL14, TMT1A, STARD7, ZFP64, TOM1L1, C7, UNC50, CHST12, CAT, FCN3, WASL, MT-ND4L, RPL30, NOA1, PLEKHF1, TLR6, DNAH11, GMDS, SPSB3, SNRPN, HEXB, MAFF, GSTK1, SNAP23, TP53I13, CCL19, CYP4F12, PGBD2, GLA, CIBAR1, USP31, EPSTI1, LTN1, ETS1, FMO1, MFGE8, STEAP1, EMB, DIS3, HEY2, TRMO, IFNAR1, UBXN1, IER2, RPS3A, ADH5, PRPS2, CXCL11, NFKBIL1, NPC2, CNOT6L, GEM, VSTM4, CERS2, ACSS1, SAA1, RBM43, RORA, SLC27A6, CALM1, ZNF254, DUT, TUBD1, CISD1, DIRAS3, CTSZ, CHD9, PRRG3, DIMT1, RASSF6, RIOK2, DEPP1, SHC2, KLF6, TAX1BP3, TFDP2, IL15RA, C1R, AFF1, MAFB, OTULIN, TRIM4, SAT2, PRR5L, PGM3, GAS1, NDFIP2, POLR3GL, TMSB4X, KRT14, CUTC, UBE2L6, RHBDD2, ADAM28, ANKRD29, SORBS3, RIF1, PTGDS, AR, THG1L, SLC16A1, SAV1, RESF1, ACSM3, RAPGEF5, RPL21, MYLIP, IER3, MOB3B, NKX3-1, CYBA, ZCCHC7, CDKN1B, PRXL2A, FBXO34, ZBTB16, FTL, MIER1, S100A4, SYF2, TAF1B, SNX2, FST, DDOST, MBNL2, CREBRF, TPM1, PRRG2, CPT1B, FATE1, LPCAT2, CDC42EP4, LRFN2, PHYHD1, CMPK2, FLRT3, ANTXR1, BATF2, KRT32, MTCH1, CDH1, SLC25A36, SYNPO2, H2AC11, ARL4A, SUGCT, RASGEF1A, H1-10, EVA1B, ITM2B, ATF3, SRPRA, RHBDF1, NABP1, CD82, ENTPD3, WASF2, HLA-G, NSRP1, AIMP1, METTL23, ID2, SYNPO, CXCR4, IRF8, LYPLAL1, TNFRSF14, DERA, TPGS1, PDLIM4, MT-ND1, RAB13, ETV7, INAVA, PMEPA1, IL10RB, TMEM52, SAT1, SEC62, ANXA3, ALPK1, TAGLN, PSMG2, SPSB1, MAP3K12, LCNL1, LSAMP, ANGPTL1, ZNF600, PPIL4, GPX4, VPS26A, PHC2, PCBD1, OAS3, RASSF8, PRKRA, SLC12A4, GNAS, EEF1A1, IL13RA2, MX2, JADE2, ZNF34, ARHGAP12, TFAP2C, H2AC20, HACD2, HNRNPH2, SERTAD1, PIAS1, GRM7, DDX17, CDKN2C, PRDM2, PCMTD1, GTF2F1, HSPD1, SOCS1, DCN, BMI1, BCAM, SUMO3, BMP2K, YBX3, INSM1, GLUL, PHYHIPL, SLC4A4, PRNP, CLEC7A, PEBP4, RPUSD4, PTPN18, XPC, DCBLD2, IFITM1, FBXO2, LMOD1, HADHB, CGAS, LURAP1, BCL2, LYSMD2, G0S2, MYBPC2, SPRYD3, MBD4, H3-3B, ABHD5, SELENOP, GABRB3, RABGAP1, OARD1, ELMO3, CD9, CASP4, BAG3, C1S, TUSC1, MTO1, PDPN, MT1E, IFI27, INPP1, SDK1, MBTPS1, RSL1D1, RPL36AL, TCIRG1, FBXO32, NOPCHAP1, LEPROT, GADD45A, APOL3, LAMP3, TYW3, CADM4, NRARP, ARFRP1, ASCL1, SERTAD4, RSBN1L, SH2D3A, IFIH1, SLC1A5, CNN2, NOSTRIN, TRABD2A, ICA1, SENP6, PFKFB3, TRIM22, OLFM4, ACTR3C, PSTPIP2, ITIH5, TNFSF10, ECHDC1, SCARA3, DOC2B, NUAK1, HSPA2, CLDN1, IFI6, ISL1, TOP1MT, NAALADL1, CYP20A1, PPP1R12B, DPT, SLIT2, VIM, KEL, ROBO1, APOBEC3G, GPR88, F2RL1, PLSCR1, EIF3M, GATM, UBE2M, PAX9, DDIT4, THAP1, EGR2, PRKCSH, UNC93B1, FOXO1, CDKN1C, TNS1, SLCO2B1, CASP1, PRDX6, RPS3, WNT10B, SSTR2, CBR3, TNS2, ANK3, ZNF638, ANXA8, AUH, LACTB, RASSF9, NACA, MYZAP, PEPD, DST, SERPINB6, ROCK1, CXCL6, WWTR1, STEAP4, PTN, BIN3, RAB20, MFAP2, IL6R, DTX3L, SV2B, ASPH, SNTB2, SYT8, RIC3, MT1M, F2R, CRBN, ZNF524, ARL15, DPYD, SOX4, APOD, TMEM200A, OGFR, ZNF766, HLA-DQA1, TNFSF13B, CALD1, SP100, RPS9, BOK, LZTS2, GIMAP7, MAFA, MCL1, MAF, SOCS3, PLEKHA5, FILIP1L, OAS2, CWC22, KRT13, RPL9, SERPINE2, CACNA2D1, CRYZL1, TAF15, STOM, DAZAP2, SRFBP1, SLC39A1, TMEM107, IGSF9, FUNDC2, PLPP5, C12orf42, WDR45, GGNBP2, POR, LPAR6, DCAF6, SOCS2, METTL14, CITED4, PLXNA2, ZC3H12A, ARRDC2, TULP3, FAM43A, ZFTRAF1, CYP27A1, EGR1, PEX16, FXYD6, GOLGB1, H4C5, ASMTL, GALNT18, ALKBH7, BCL2L11, PDK4, GALT, POU2F2, SMIM7, CTSD, NUPR1, LTBP1, RABAC1, BHLHE40, POSTN, GLI3, REPIN1, SGPL1, SNAI2, TTC27, FBXW5, PLEKHA3, VPS51, RGS16, MPG, CLU, EXOC6B, HERC5, KLF11, SINHCAF, FAS, C16orf86, ZNRF2, SYNGR1, FAU, CHKB, PAK3, PPIG, CENPC, VASN, UBD, BBOX1, GMPR2, ELP2, ZBTB1, TIFA, TRIR, CFD, PLRG1, CTDSP2, EGR3, CTSL, NOTCH1, PAPOLA, CLEC14A, RNF19A, CIB1, CAMK2B, STARD5, FTH1, ACADS, GHDC, TKT, SPPL2A, ATP6V1G1, CDV3, ANKRD12, AMD1, VMP1, CXCL14, KLF13, TP63, CHURC1, MACROD2, GTF2H1, LIPA, METTL5, B3GNT9, NNMT, PIM2, STAT3, TGOLN2, FXYD3, CGNL1, TCEAL2, RPL34, KLF9, SMPDL3A, ANGPT2, CDH11, PHLDA2, BTF3, HPS1, AFDN, VPS13C, TRIB1, SLC3A2, BMPR1B, HERPUD1, BTBD6, FKBP5, AKR1C3, RCC1L, OAS1, PHF24, TMEM54, NRTN, ABCC4, TAPBP, CLEC2B, STK38L, GBP2, ECHDC3, FGFR2, AKR1C1, PCDH8, PLIN5, CSDE1, CARD16, PTK2, MYO1D, GBP3, NAV2, DEF6, SULF2, TPR, RERG, PSMB9, TMEM50B, PCDH7, DSC3, PHLDA3, SOD2, DPP7, RND3, MYOF, EGFR, FCGRT, WDR91, DPYS, TNFRSF4, ARL6IP1, ADH1B, C1orf21, LCMT1, UBR1, PTEN, IFRD1, RPL13, USP16, CREG1, PABPC1, ZC3HAV1, UXT, FAM124A, SIGMAR1, GBP4, DUSP23, RPLP1, HLA-C, GCSAM, YJU2, SERPING1, RNPC3, ANGPT4, ABCA1, PARP14, MYG1, BIRC3, SLC2A3, VPS36, SPRY1, AGTRAP, AGR2, KRT5, PROSER2, EPB41L5, DNAJB4, PNMA3, ZNF267, CTSC, RAB38, PTGR1, IVD, PIGZ, SLC6A1, GBP5, NAMPT, RPL28, DDX3X, ABHD8, PPP1CC, SHB, CEP19, VEZF1, GSTO1, BBX, KRT19, VWA5A, SMIM3, ABHD17C, EEF1AKMT2, CCDC32, SYPL1, MIB2, CDR2, TCF4, CILK1, ZNF704, CFAP97, CDC42SE2, MSC, CNTN4, IL3RA, XRN2, SYNE2, TFAP4, CLIP3, GATAD1, PRELP, FAM89A, DCXR, EFHD1, CAMK2D, GCC2, JMJD1C, HSP90AB1, ETHE1, GLT8D1, NT5C, PPP1R3D, ERICH1, KLHDC1, CYB5R3, EDEM2, CHST7, ATRAID, RNF114, EIF5, TRIT1, HLA-DRA, ARHGAP29, S1PR5, SEMA4A, DLG2, JAG1, TUBA4A, ZNF140, FANCE, SIX2, SMIM1, NGDN, APOE, TDRP, SCNN1B, INTS6, PGRMC1, DUS1L, HERC6, LIFR, PTPN1, VPS4B, TNFAIP8, TNFRSF10B, KLHL36, H2BC18, ANKRD55, RNF169, IL20RA, PLCXD3, MYCBP2, C8orf82, UBE2B, KCNJ2, HES4, CLDN10, TXNDC12, CCNL1, SEC24D, JMJD8, SH3YL1, IFNGR2, ELF1, ABRACL, EVA1C, FAM114A1, KCNJ15, FHL5, TMEM9, UTP18, IL7, PHF1, NFKBIA, RNF150, LIMA1, ATG5, APOBEC3C, AJUBA, PNRC1, C6orf89, HSCB, DDRGK1, RIN2, NRP1, ANXA8L1, DEK, CXCL9, CCDC71L, APOL6, EIF4H, TUT4, ENPP5, TCEAL3, FOSL2, ELF2, SPR, SIPA1, FAM3B, CRYAB, RAB29, AATF, CEBPZ, ZNF688, ZFP36L2, GSTM4, DKK3, BCL7C, EPHX2, ITGA3, NECTIN2, PLD1, UGP2, HTRA1, LETMD1, CCDC3, KLF4, GUSB, C21orf91, EPS8, PIGH, EMP1, LAMC2, ZNF708, GIT1, CXCL10, SDCBP, GABRE, MFF, CD74, HAUS4, MLEC, HSPA1A, ZNF428, LAP3, TRAF2, MT-ND2, CCN2, SPIDR, SRSF7, ID4, CACHD1, SLMAP, NCKAP5, PDIA3, DNAH6, MMP19, CFB, TOR1AIP1, RNF13, SNAI1, KRT33B, KRTCAP3, ATG7, ITPRIPL2, FXYD6-FXYD2, IL15, OASL, FRZB, GYG1, SRSF5, NTNG1, PSME1, ZBED1, DCC, TNFAIP3, SGF29, ATF4, ADAM23, ZNF148, SLC35D2, GPNMB, DHRS4, ARL4C, TCN2, FOXE1, P2RX4, SLC16A11, DDIT3, LTF, MORC3, CTNNAL1, MOXD1, TMEM39B, LRCOL1, HAPLN3, TNFSF12, PLAT, VPS29, ANXA5, HACD4, XAF1, TNFRSF1A, MELTF, GJA1, BOD1L1, CDH7, CX3CL1, SURF1, TMCO1, CEBPA, PHF3, RARRES2, MT-CO3, CSRP2, SLC25A3, YPEL3, SLFN5, ENPP4, HSH2D, RPA2, ANOS1, ABHD14B, SERINC1, ALDH8A1, NFYB, OCIAD2, FRAT1, TMEM123, CFH, PTPN12, MX1, IRAK3, PPP1R15A, PURA, CXCL1, ARL3, IL11RA, DAB2IP, CPE, MICALL2, CIRBP, POLR1E, HEY1, ATP1A1, IRX3, PLPP4, CBLC, PERP, TGFBI, ATP6AP2, PITPNB, ZNF33B, MPZL2, EPC1, RBM22, BCL3, MOB4, BCL10, PML, OSMR, FGF2, STAP2, RIPK4, KYAT3, ZCCHC2, TRPA1, FMO2, TOMM20, CHPT1, TMEM266, USP11, CPAMD8, ANKRD6, KIF2A, CD81, BEX5, ZFP36, VEGFB, VCAM1, ZNF503, H3C1, ANXA4, LENG1, EZH1, ELK3, ZNF483, MRPL18, HEXD, XRN1, STAT1, PHLDA1, GSN, IER5L, CADM1, CLDN5, C2CD4B, SLC31A2, CDKN1A, TMEM176B, HES1, CCL8, OLFM1, SLC25A24, SMCO4, CEBPD, SLC7A2, TBC1D15, SPINT1, TMEM176A, IFITM3, EPHB2, HLA-E, DHX40, RPL22, GLIS3, FERMT1, ATL2, PQBP1, B2M, FAM204A, HSD17B11, SH3BP5, C12orf57, BTG2, SIGIRR, SBNO2, FN1, ARID5A, EML2, RASL11A, EIF3K, CYP2E1, RNF8, SPAG9, ASH1L, ICAM4, CCDC57, THADA, A4GALT, C3orf38, CHP1, NUCB1, TMBIM6, KLF5, GYPC, RILPL2, ANKH, MEIS1, ETS2, CDC42EP3, DTNB, PMPCB, LPAR1, NPL, ZNF451, MMP14, TP73, KIZ, ANGPTL4, BTG1, ZFAND1, MT-ATP6, OLR1, STMN3, COL8A1, SCNN1A, AEBP1, CISH, TRABD, RPL8, RPS27A, MICA, CXCL2, HTR1F, PDE1A, FXYD2, LCN12, FZD10, MYH9, OSER1, PALMD, GULP1, SAMD12, SLC25A25, MXI1, CCDC91, GBP1, NFIL3, RBIS, RBM19, TSC22D3, CPNE3, IGFBP4, MYO5A, RPS25, EFR3A, XPA, SAA2, PDK2, COPS2, ZNF787, THOC1, TMEM150C, MTAP, TXLNG, GPX3, RPL12, LMAN1, SMAD1, PARM1, IDH3G, EIF3E, ADK, CSTA, CHRNA6, APPL1, TOP1, ALDH3A2, VAMP5, H4C3, ERO1B, EDA, PIK3CA, IFI35, KLHL24, MRPS18C, TSPAN12, TNFRSF21, NOB1, NDRG1, ASB13, AK2, C2CD4A, OS9, SMARCC2, DUSP1, LRP3, SOWAHC, ST8SIA1, CPQ, PSTPIP1, PTCH1, PNMA6A, ABRAXAS1, CASP8, TNIK, ALDH1L1, BRI3, TMEM237, CDC50B, EIF1B, TBX2, CCNH, MET, HLA-F, PDGFRB, ENPP1, TINF2, USP34, ZNF292, HSPB1, ALDH9A1, SH3GLB1, OBSL1, ST6GALNAC2, SSR2, SLC27A3, FUOM, SLITRK4, STOX1, NCOR2, EIF4A3, SAP30, WDR13, CBX7, JUND, BLNK, IRF9, ABCB7, MGP, HLA-DPB1, HSPA1B, LGMN, PHF11, ASS1, DTWD1, NUP54, RGMA, JUN, ADAM12, NPR3, MUC15, ZEB1, SBDS, NT5C3A, CSRNP1, TRPM7, AACS, CIRSR, KAT8, GSTP1, TSPAN8, TENT5C, IGFBP7, C18orf21, MCPH1, DDX18, TIPARP, MPZL1, KIN, WDR55, PRPSAP1, WNK3, CEBPB, EIF2S3, FANK1, IER5, FAM117A, BTN2A2, LMO4, FOXC1, DHPS, TAMALIN, HELLS, ST13, NUDT4, EEF2, FXR1, RPS24, STING1, RAP2B, OPTN, CHM, ERRFI1, NEIL1, HLA-DPA1, KDSR, TSPAN4, MSI2, NMRK1, IFIT2, CTSH, IFITM2, CYYR1, ERP44, IRF1, TWIST1, IL4R, SLC35H1, FCHO2, PER1, VAMP8, VGLL4, TEX264, IGBP1, TOPORS, KRT15, TFAM, ADIRF, PRKCA, JUNB, ERLEC1, PPL, PFDN5, MICU3, NCS1, BTN3A2, DNAJB1, TSLP, FAAH, LITAF, SPECC1, LRPAP1, GGT7, CEP44, PNISR, IRF2, ZNF394, NFE2L2, CMTM8, CRTAP, GOSR1, NHSL3, ZBED6, ENKD1, MFAP4, WNT7B, ST14, ERP29, PTPRA, RNASE4, HEXIM1, OCIAD1, SEMA3E, RGS5, RPLP0, MAP3K8, ECE1, NFKBIZ, SLC38A2, B3GNT8, MYO5C, SMARCA2, WBP1L, MYC, HELB, PNPLA2, DUSP2, CHI3L2, PCGF2, SNCAIP, TNFRSF10D, CNBP, DIPK2A, PODNL1, CD59, CYBRD1, IFIT1, NME3, SAMD9, CTDSP1, CMTM6, TGIF1, VIPR1, CERT1, ISG20, KLF2, SH3BGRL, EIF1, FILIP1, MT-CYB, PAPSS2, CD200, CCDC28A, KRT31, MYL9, CAMLG, QDPR, FNBP1, PLAAT4, ENPP6, EIF4B, PRRX1, DNAJC21, FGD6, FOSB, SH3BP4, S100A11, SFXN1, S100A2, PLLP, NFIC, PPP1R14A, RPS28, NCOA7, ARGLU1, SLC25A28, FHL3, CYP7B1, FHL1, FAXDC2, MYL12B, TSPYL2, TMEM59, LGALS3, TXNDC15, ZBTB24, MT1X, NPM1, FMNL2, CDKN2AIP, HELQ, IFI44L, ARPC1B, PMAIP1, SZRD1, TPT1, SOX18, PPFIBP1, CHI3L1, IL18BP, SARAF, IMMP2L, SON, LDB1, LTC4S, ZFPM1, CBR1, HSPA6, ATP1B1, HIVEP3, DENND4C, TMEM220, WARS2, YWHAB, DNAJA1, C3, TST, ADAMTS1, PRIM1, EMC2, RUFY4, ESF1, NOC3L, TIMP4, PCM1, PLIN3, H2AX, SHFL, MYO3B, TINAGL1, ING4, ABI3BP, SLC9A9, PLCL1, MAP3K5, TCF7L2, HEBP1, TULP4, NUFIP2, TAF1D, SF3B1, EGFLAM, TRABD2B, PDGFRA, GFRA1, TRAM1, TSHZ2, TNFRSF18, MTARC2, CYGB, DDX5, TAP1, NRBF2, CCND3, TIMP3, IRF7, IRF3, TUBB2A, NCK1, SMYD4, HYI, H4C16, PRKDC, CP, EIF3G, RTP4, ZMAT1, GSTM3, CTSF, LCN6, CAST, STK11, UBALD2, FKBP11, ZNF358, JAK3, POU2AF3, FAM76B, PAXBP1, ZNF816, UBE2H, COL4A4, APMAP, ORMDL1, BCL6, CORO6, IFIT3, TMEM238, ALDH16A1, ANXA7, RHOB, C9orf72, INKA1, IQGAP1, GALNT15, SPMIP8

Column: 41467_2021_21346_MOESM6_ESM.xlsx-mTEC_hi-Unnamed_0
Caption: further define heterogeneity within the epithelial compartment, the three epithelial superclusters (Fig. 1d, Epithelium-1, -**2**)  Supplementary Data 2
Genes (1862): UQCRB, NIT1, BPIFB2, PLA2G3, ATP5MF, PIM3, LHB, RHOF, CYB561D2, PFN1, SYNGR2, TBC1D17, TMC6, MAL2, EMB, EIF5A, HSP90B1, SLC37A1, NUP88, HLA-DRB5, HOXB9, MRPS24, MOB1A, TYMP, MMP12, RAB1A, RAB9A, TMEM176B, IL12A, TAP1, VAV1, CLU, IL4R, C1orf56, VBP1, MS4A7, VARS1, RRAD, MRPL54, LHPP, CARTPT, HMGCS2, DNAH5, PRDM1, KCNK5, ULBP2, ALDH1A2, HMGA1, GGT6, ORMDL2, TMC8, CETP, RANGAP1, SLC7A7, SOX14, JTB, CCDC85A, ZFHX2, DTX2, TEX9, TMSB10, SCNM1, HLA-DPB1, GCNT4, APBA3, ZNHIT1, SMPDL3A, GEMIN7, MT1E, GGCT, TSPAN15, ACBD3, OLA1, CD44, PRKX, PNKP, ATG3, ANKLE2, XKR4, SPAG1, APOBEC3B, GJB4, CCL5, SACK1H, UBD, SPRR2G, CTSE, CCL22, PXYLP1, EFHD1, EDDM3B, PILRA, ZFAND6, BCL2L1, TPSAB1, GPX1, DUSP10, CLDN3, ARHGDIA, HTATIP2, KRT18, VCAM1, CIB1, TRAF7, NHSL3, STK10, KRT7, DHPS, PRLR, PPP2R5C, PTPN1, MDM2, FDXR, CCL18, ENPP5, PLA2G4C, LPXN, ZNF267, CYB5A, MID1IP1, RAB21, TSPO, RSPH1, HFE, TCN1, SEC11C, RPLP2, ADAM19, CCR7, CHMP2A, GABRP, CTNNA3, GKN1, DYNLL1, SNX11, DNAJC24, COL4A4, GHRH, ACER3, PSMA6, RER1, KCNN3, PPP1R14C, RPS19, AP1G2, TMEM176A, UGGT1, UBA1, B4GALNT1, TMEM14A, SPINK7, ELOVL5, XIRP1, GSAP, CXCL10, CD70, RAD23B, RASGRP2, TYW3, S100A13, TRH, KRT13, EGFL6, ASPG, GID8, NINJ1, EOLA1, METAP2, TTR, SLC12A7, KRT33B, CCL17, SLC13A3, DSC2, LRCOL1, ZPR1, NECTIN2, ABCA3, TXN, CIITA, CHMP1B, NLRC5, PSMB8, PRR13, APOL1, HLCS, COX7C, PMPCB, DYNLT1, FGR, PLAC8, IL2RG, ZNF706, CTSZ, POMC, SWAP70, PIR, CLDN6, LTF, SPIC, CAPG, FXYD6-FXYD2, IL23A, FUT2, MT2A, TEKT4, SRA1, UCP2, SCO2, OST4, SLC9A7, FCHO1, PTBP3, SH3TC1, CLINT1, RASSF2, ARSA, YKT6, GRAMD1A, ANTKMT, SLC4A5, MUC16, TALDO1, SPINK2, MOXD1, PRPSAP2, S100A2, POPDC2, PDCD6, S100A5, DNMT3L, PDYN, TMEM256, FBXL8, FLOT2, VRK2, LAMP3, CLEC4G, WDR38, PSME1, UAP1, RGS5, NDUFB9, SLC36A4, DAPK2, CD3D, KYNU, LLGL2, MAPK13, HYOU1, TFRC, OXLD1, KDM2B, PKIB, MAP3K6, PMAIP1, KRT20, DNM1, COX5A, SERP1, KRT77, ACTB, ATOX1, MOCOS, CHI3L2, TPD52, CD209, ALAS1, SYT1, SLC44A1, COX14, RPS3, CLDN16, TGFB1, BCAT2, PSMA2, TCEAL7, NTHL1, PFKL, TACSTD2, NR0B1, CARMIL1, MUC3A, TUBA1C, EMP2, ECH1, CDKN2A, ETV7, IL3RA, S100A16, SCD5, SIGLEC15, CD247, GBF1, CYTH1, STARD10, SCAI, KRT6A, TIMP1, RELB, MUC15, IRX3, LCOR, TRADD, CHST2, DUSP22, SPINT1, RTCB, BCL2A1, RHCG, AACS, BHLHE40, SERPINA5, TBCA, RPS12, HBA2, HERC5, TIPE2, MIOX, UBE2A, KLK4, ZHX2, TUBB2B, CNFN, SDSL, INPP1, RPL13A, SUSD1, KRT16, GFM2, CLDN7, CD68, EDARADD, DNAJC15, SLC9A2, ATP5PD, ESPN, ZNF467, CLEC16A, STARD7, TRAPPC1, CDC14A, WNT4, ADIRF, MCUR1, LYNX1, NCOR2, DERL1, IL11RA, CAPZA1, GIP, PYDC1, BTN2A2, CFL1, VPS8, PROM2, RASSF4, PDCD5, RNASE6, PTGES, CDKN2B, CSF2RA, SCGB1A1, REPIN1, DEFB1, ARL1, SORD, LGI2, TNNC2, CYB561, BLVRA, LGALS7, CALB2, MT1H, NPY, CFP, GUCA2A, EN1, ATP5MC1, SRP19, EXD3, CHCHD10, HLA-DOA, COL4A3, TOMM5, RALGAPA2, FAM174C, PCYT2, NOL3, SFTPC, GADD45A, GMPPB, EVI2B, HLA-DRA, RSPO3, IRAK3, SERPINB10, RPS27L, LCN1, NDUFA1, ZNF260, SIPA1L1, GRHPR, LCN12, CD86, HDLBP, HLA-DPA1, HAGHL, HSD11B2, COX6C, SCGB2A1, SERPINB6, ATP5MC2, CIT, RPL22L1, KHDC1L, STK17B, SMIM22, THEMIS2, TCIM, ETV3L, ERO1B, CLDN14, ZACN, IZUMO4, UBL7, NOXO1, CFAP36, IGFL1, EIF3J, MS4A8, SCD, TIGAR, HMGCS1, ISOC2, CPAMD8, GPC5, ATG4D, CD300A, SOX2, CRABP2, AP2A1, CLEC9A, APOBEC3C, SMARCA2, EBI3, PFKFB3, GLTP, RRM2B, EGLN1, UFM1, GAL, SLC25A39, ABHD17C, FADS2, RAB3IP, WDR91, EEF1A1, CKB, BATF3, NDUFS6, NICOL1, NDUFS2, GJB5, RGS1, TMEM141, GK, ARL6, NFKB2, POU2AF1, VAMP8, PAEP, SPRR2A, AP1M2, PSME2, KALRN, GCH1, BEX2, TFEB, DHCR24, HOATZ, C6orf132, PLA2G4A, OCA2, GPX4, COX4I2, AKR1B10, MTHFS, XDH, SEPTIN6, TPMT, ATP4A, NOS2, UBA52, BANF2, HBD, CSH1, SH3YL1, CDC42SE1, FBRS, TAFA3, TSPYL5, APOBEC3A, TSLIG1, UQCR11, COX5B, MAP1LC3A, ITPR1, HES5, CGA, DLGAP4, SNN, STAR, ABHD11, NOP10, IFIH1, MSC, SERPINE2, LSP1, CTSS, ITGB7, CNDP2, MYO5B, ESRRG, UBE2L3, FXYD3, BSG, GSE1, MT3, SH3BP2, APOC1, CASP7, CCL27, LGALS3, ISCU, LYPD3, MRPL20, FDFT1, HBE1, TNFRSF18, HLA-DQA2, CYC1, GRINA, NFATC4, TM9SF2, SCGB3A2, WFDC3, H2BC11, TMPRSS2, KLHDC7B, LGALS2, KRT78, CHCHD2, TNIP1, OTOA, TRAF2, CSTA, OSBPL9, LCA5L, TIAM2, CTRB1, RELT, NAGK, UXT, RAMP1, HAND1, CYP4Z1, PRAME, ACTR3C, PTTG1, CD69, RAB11A, NFE2L1, TRIM29, CCDC124, GNG5, CLIP2, TSPAN14, AMTN, ADIPOR1, SDK2, EPS8L2, PSMA5, ABRACL, DCK, TPP1, NECAP2, KLC2, CALHM6, SPON2, TAF10, PCGF3, ZNF296, EMID1, ITGAM, ELOVL1, CEP15, ETHE1, CXCL11, GCSAM, KCNQ1, TBCB, RAB4B, RILPL2, MANF, IGSF9, WNK2, MVP, HLA-B, RNF149, ODC1, YWHAQ, ELL2, DBI, ALDH16A1, NPAS3, ALOX5AP, COX17, NCCRP1, GPX2, ABCA13, CTSC, RPS19BP1, SNX10, SERPINF2, EMX1, LSAMP, SNRPG, C17orf58, BPNT1, NHERF1, HLA-DQA1, CRB3, IL40, CMPK1, MYH14, RPS29, DNTTIP1, LRRFIP2, DNAL1, MAP3K14, NHERF2, ANO3, CD8B, FAM3B, MIEN1, IRS2, PCCA, NAPSA, ARHGAP9, TPPP3, ENPP4, SPINK5, BCL2L11, ALDH3A1, TAPBP, BUD23, SNAP23, SGPP2, PRKCD, MT1F, PVALB, TNFRSF1B, ERV3-1, PRR5, APOA4, HPD, ARHGAP30, LYPLAL1, RPL28, TNFRSF11A, ZNRD2, TRIM38, NPB, SAMD8, PPM1G, ELOC, SDC4, FMNL3, PIWIL4, CDK2AP2, TRNAU1AP, TMEM233, CCDC180, KRT1, ENO2, HLA-F, CDIN1, TFG, PDE8B, UPP1, CYCS, LRRK1, DLX6, SLC31A2, HCK, LRRC42, ATF7IP2, NUP98, APOBEC3G, CALM3, COL19A1, S100A8, EIF2S2, SIRPA, FAM25G, GSDMB, SEC61B, PDE6G, MRPL42, ALDOB, PARD3B, JCHAIN, HSPB1, HCST, GSN, TVP23B, ANXA6, DYNLT2B, MCTP2, PPP1R18, TRAPPC6A, RBM47, STC1, FCRLA, RNF11, PRG4, KIAA1671, ACADVL, XTBD1, CHCHD5, TLCD5, NBPF20, ARHGAP45, ZC3H7B, LAD1, PLEKHG1, FARP2, CASP3, CACNG1, STOML3, H2BC5, KLRG2, HTRA2, MNS1, TMSB4X, ROMO1, PTRH1, CNMD, DRAM2, NEURL3, POLD4, ADRB3, CMTM6, NCF4, ATP8B1, SLC25A5, STK17A, NEDD1, UQCR10, CHRNA1, CBR3, USP16, HERC6, GREM1, PFDN4, TMEM40, LDAF1, ANKRD10, TNFRSF10A, DAPL1, DAXX, SCNN1D, GGT7, ADGRE1, IL32, ALG13, HMGN3, HLA-DRB1, ATP6V0E1, TGM5, SLC16A3, MTURN, DENND4A, IRF5, UPB1, CISD1, UBL5, RPS26, FAS, TMPRSS4, SSR4, PTS, POU2F3, CLIP3, RAB11FIP1, SLC9A9, MED14, SIRT7, AK2, ELOB, HPCAL1, KRT36, KISS1, PPM1K, ST3GAL5, AGR3, PLXNB2, CEP85, DUSP5, SSTR2, KCNC4, S100P, CDC23, ADAM28, FCRLB, SIGIRR, NNT, PSENEN, SPINT2, AP1B1, ACACA, FGF17, REM1, RHOV, AMPD2, NPPB, CEP72, PCOLCE2, NDUFV2, CHMP5, MYO16, CALML3, TMEM140, RAB15, DCAF11, XPO6, METTL5, LTB, NPW, S100A4, WHRN, TICAM1, UQCRFS1, WDR1, CCND2, PRR5L, COX6A1, TDRD9, COTL1, MICOS10, JAK2, HBB, BROX, ITGB8, NLRP2, KDM1B, FEZF2, SBNO2, GRIA3, TMEM163, MVD, ATIC, C1QTNF1, ICAM1, NQO1, DMD, CORO1A, CDK18, TJP3, CD80, WSB2, GRSF1, HEATR5A, CCL13, IL13RA1, MYL3, TRIM16, DPYSL2, NIT2, PDLIM4, MARCO, B4GALT6, CPT2, MYO1G, GTF3C6, APOA1, SVIP, EFHC2, CSN2, ATP1B1, PSMB7, EML4, GNAL, ERICH1, COMT, TFPI2, CYBA, NXN, NFATC3, AMY2B, TOMM20, RILP, NDUFB3, BTG3, LITAF, RAB7A, FGFR3, APOBEC3H, CPQ, ADAM8, ATP5MG, LAMTOR2, DYNLRB1, COMMD10, SACK1F, HLA-DMA, SLC15A3, SH3BGR, NELL2, YWHAZ, COX4I1, EIF5AL1, OXTR, H2BC12L, TMEM120B, MRPL47, SPOCK2, DUSP4, DUSP15, CCL19, PERP, ANKH, CD24, STXBP2, CD52, ATG12, MPV17, RPL41, RBX1, STRBP, CCDC28B, SLC25A6, CBLC, CSK, SYTL3, MIB2, EPCAM, TNFRSF9, RBP4, BIK, CITED4, KRT3, ALOX5, CYP26A1, ARPC1B, MKNK2, SFT2D1, CREB3L1, PSMB10, AP5M1, UBE2Z, DYRK1A, PTGES2, MCRIP2, CSF2RB, USP20, ARF3, TTC23, MSRB1, RNF181, CLUH, CFAP91, RGS10, SUPT4H1, SNCAIP, LARP1B, CST4, NECTIN4, SULT2B1, GPR15LG, MMD, METTL27, ZNF385A, ADAMDEC1, BIRC2, MRPS15, TTC39A, AK8, IL1B, KPNA2, PLEK, MAP2K1, GJB3, PET100, ANO5, PLA1A, TBC1D4, TFAP2C, ANAPC11, MED24, NDUFA6, COLEC10, BACC1, DPP3, METRNL, GPR132, HINT2, STATH, ZNF593, MCTS1, TENT5A, SMAP2, GFER, DNASE1L3, DNAJC7, NFKBIA, LY6D, GCC2, PDZK1IP1, OSTF1, FCN2, PFDN2, PYCARD, RMDN1, FRK, COX6B1, DGUOK, MT1G, RFTN1, DCAF6, BSPRY, INSM1, DRC9, RAB11FIP4, MYOC, COX7A2, NDUFA3, TMEM125, HINT1, PRG3, TMEM69, ZMIZ2, PATL2, KRT72, PLAAT3, AIRE, GHRL, ERICH3, NBEA, CCDC167, GALT, WDR54, SERF2, KCNH3, SPINK6, UGT2B7, FOSL2, ANXA4, TC2N, PRPS2, CENPM, ATP5F1A, FAM241A, CALB1, SOCS1, SCGB1D2, HAPLN3, MSLN, H2AZ2, MINPP1, GM2A, MLN, PPFIBP2, MT1A, SPTB, BUD31, C20orf141, IDH2, TBX3, MREG, RCC2, ATP6V0B, NT5DC1, AGR2, RUNX3, DLX5, SLC38A8, PYY, CDH1, CES5A, EHD1, HLA-DMB, NUB1, PAPSS1, SEC61A2, LANCL1, PLAAT4, STAT5A, NDUFA7, MISP, SIL1, QPCT, CAPNS1, ADAM23, APOL2, STX4, IQSEC1, RPS27A, CCNC, PNOC, WNT10B, PKM, PNKD, TMEM254, ARHGAP31, WFDC12, CRABP1, ABR, ERP29, SGK1, PSMA3, ERC2, APOD, RAB27B, MR1, IKZF1, TMED10, NTS, TAGLN2, MOB3A, TNFRSF11B, RALA, COL16A1, MYO5A, SMIM14, CD37, SELENOT, HLA-E, MIA, CDC42SE2, VNN2, MFSD12, CTSH, EFHD2, TOM1L1, PPDPFL, EPPIN, FAM171A1, PRLH, SPIB, FBP1, SHQ1, PDXDC1, WWOX, TRAF1, CARS2, DECR1, WNT5A, OAZ1, TP53RK, RALGPS1, SHROOM3, PXMP4, FBP2, CYP4B1, PGC, COL9A2, EPSTI1, ICOSLG, COA1, C2CD4A, KEL, KRT71, GRPEL1, NECAB3, S100A6, GARIN1B, ENTPD3, SAR1B, ERLN, PRRX2, RABGGTB, BCL3, SH3BGRL3, ADCYAP1, CDKN2D, GDA, HSH2D, IPMK, DBNL, CD5, POLR2H, CHCHD7, GSX1, RUFY3, TXNL4A, STX8, SOX9, CD74, PPA1, DENND2D, USP18, NFKBIE, LGALS7B, OPTC, TMEM190, ANXA8, CHIT1, LST1, SELENOH, APBB1IP, AP2S1, ADK, DNAH11, GATA3, S100A11, NCK2, AKNA, TSTD1, IFNGR2, HLA-DQB1, UMOD, EXOC3L4, NCALD, EPHX2, FOSL1, MYO1E, SH2B3, KRT79, UNC13B, ZDHHC18, ARHGAP17, SH2D2A, DLX3, BIRC3, NAA10, MIER1, GPBAR1, SH2D3A, DNAI4, REEP5, CD79A, ARF1, CXCL13, S100A3, PCP4L1, ZC3H15, CNN3, TMEM178B, SFN, RAB29, CHN1, TNIP2, CHMP1A, MYO3B, MRPL51, CHI3L1, ATOSB, PREB, IKZF3, LRRC61, MRPL53, LACTB, DEFB4A, TESC, PTPN6, EPHX3, PTPRK, FAM151A, ANKRD29, EPB41L4B, ECE1, TFDP2, FSTL4, VDR, HBG1, RPL18A, MSMB, ACTR2, CYSTM1, CST1, ZNF581, ITLN1, HLA-G, IRF6, CXCL9, SRGN, AP1S1, SERPINA4, YWHAE, POLR2E, KGD4, NDUFA2, NDUFA13, DEPP1, CERS4, INAVA, NDRG1, SFTA2, KRT9, IKBKE, CD9, RNF145, ZNF541, TOP1, CSH2, AGXT, INSIG1, ARL14, MMP7, CLPTM1, C19orf38, SCGB2A2, TNFRSF14, SLFN5, PRELID3B, MGP, SPINK4, CCDC57, EIF4E, RRBP1, STPG1, RTKN, FCGR2A, IRAK1, DLG2, RHOA, PRR9, KRT2, FKBP1A, IL10RA, KCNMB1, MYBPC1, UVSSA, FABP6, ASCL1, TMEM219, CCNA1, MTCH2, CTNND1, SDHB, TMEM50A, LGR5, ANKRD45, TNFAIP6, RFX5, LCP1, IL27, HSD17B2, MMP9, COPG1, PGLYRP4, MAD1L1, ATP5MK, CHMP4A, CDC42EP4, TNFRSF8, ABCC3, CRYZ, PEA15, ST6GALNAC2, CCDC73, CCT3, GNLY, RAB14, AOC1, RNF44, FAM178B, ATP6V0A1, SERPINA6, HMSD, CLIC2, GALNT6, SAMSN1, PI3, CPEB2, WDR45B, ATG7, CYP27B1, KPNA6, CD82, SMIM1, IGF1R, RNASE1, COQ10B, MAB21L4, ERBB2, PAPOLA, BIN1, FCER2, HES2, RAP1GAP, CCDC150, IL2RA, IL21R, MYO18B, ARNT2, CYB5R4, SLC2A6, RHPN2, HVCN1, CALY, DEUP1, DPP4, ARPC2, LACC1, FDCSP, NRG1, SLC39A11, HSF4, PLD1, STING1, DAZAP2, ATP6V1D, PPDPF, TUSC2, NCF2, RAB25, POMP, SMCO4, MRPL37, LMO4, SFTPA1, MPC1, TYROBP, PSAP, STXBP6, CCND1, SLC43A2, P2RX2, SEC23B, CCL20, ZNF341, CCK, MST1R, FAM110A, MEP1A, MYCL, STAP2, DEGS2, RHBDF2, PTGIR, RETNLB, SPINK1, DAPP1, CNNM4, SLURP1, AOC3, FADS1, H1-2, METRN, TGFA, RFK, PARP12, PRB1, LAPTM5, CDKN1A, TRAF3, MAPK15, CCL3, SPCS1, ENPP2, MARVELD2, BPIFA1, WIPF1, SCPEP1, SIRT1, ACHE, LTA4H, ATP11A, CSTB, SCGB1D1, EOLA2, NDUFAF3, NPL, LYZ, MCC, ABHD3, ADTRP, ZDHHC1, MT4, DPH3, F11R, C1QL2, SMARCD2, SERPINB9, FAM151B, APRT, MMP19, HERC1, FBXO2, COXFA4L2, TSPAN1, ETV6, APOL4, GAD1, OXGR1, AGTRAP, BCL2L14, TAOK2, ABCC4, DDA1, GHITM, PIM2, UPK2, CASK, TBC1D1, SLAMF1, SSUH2, APOA2, TNFAIP2, TSR1, RAB32, SRSF9, CIAO2A, CXCR4, SNX8, ATP5F1E, ATP6V1E1, RPS28, CDC50A, DNAJB6, FBLN5, GSTZ1, NPR1, POLR2I, CRIP1, FSD1L, LACRT, MGAT2, ACSM3, CEP135, PSME3, TRIM69, TMEM205, TKT, MIF, TOR3A, PRSS2, MYO6, FBXO6, ABHD2, PLIN2, PLA2G2A, PTK2B, UQCRC2, BATF, PPP2R3C, CCDC32, HLA-DOB, DOCK2, FYCO1, WNT7B, CORO7, TMED3, GAP43, PAH, TCTN1, BCL2L15, CASR, LGALS4, NDUFB8, ANO9, CFLAR, UNC93B1, ARPC3, SNCG, SLC12A4, GSTP1, MTARC2, ANK2, TRAF4, PTP4A2, TRABD2A, PLAAT2, WARS1, LRRC26, CCNI2, CCNDBP1, TARS1, PFKP, OLFM4, NIBAN1, POLR1B, PLP2, TPSB2, SLC20A1, MORN2, SLC35F2, ART3, ISG20, TMEM150C, PLCB4, SERTAD3, SELENBP1, GPR137, TMEM45A, ABCC1, SYNE2, RASEF, ILDR1, MUCL3, GABRA5, ST14, BRK1, ZNF274, NAF1, CDC42, DESI1, GAST, ZG16, CLEC7A, CHMP4B, ELF3, RNF19A, SLIRP, TLCD1, DOCK10, S100A9, PDE4B, ACP1, CRIP2, NT5DC4, MTHFD2, SLC5A6, MARCKSL1, PRELID1, FGF2, EDF1, EEF2, ARPC5, INS, CLIC1, ATP6V1G1, JARID2, CDC42EP2, PSORS1C1, RAB10, SPATC1L, FBXW5, CCNO, GZMM, HBG2, FAHD2B, IFT43, ROBO1, CYTIP, NDUFB1, EDN1, SLPI, AURKAIP1, GH2, DCTD, HLA-A, TNFSF9, PDGFRA, TNFRSF4, DCD, DLG3, PLAU, ASCL4, CKMT1A, SERTAD2, IFI27, ENPP6, POGLUT1, MYBPC2, TRAPPC4, GBA1, ACTR3, CHP2, SLC25A3, SERPINA1, ATP6V1A, SYAP1, IGF2BP3, TCIRG1, LURAP1L, COMTD1, NOTCH1, SHTN1, RABAC1, DPCD, KRT8, ALPL, MUCL1, TFAP2A, GAPDH, SLC44A4, BID, SPP1, CISD2, IL7R, CCDC6, APOC3, ACO2, UBR4, PRAP1, MALL, FABP2, MACO1, ATP1A4, FXYD2, RCAN2, CST2, CFAP52, CETN2, CYP4F3, CFAP300, ZDHHC12, NCK1, EPOP, HLA-DQB2, SDF2L1, KIFAP3, B3GNT2, GTF2E2, CSN1S1, SPINK13, PARM1, PKP2, CLDN4, UBAC1, ALDOA, TAC3, SMPDL3B, VSIR, VAV3, SOAT1, CALML5, SFTPD, IER3IP1, MRPL52, TREML1, SEC61G, TMBIM1, C3orf52, TIMM17B, COPZ1, CALCA, AHCYL2, COX7B, NCF1, FAABTP, ING1, CD3E, FABP7, UBE2E3, HHAT, AMN, PHLDA2, B2M, GNG2, ACOT7, CD200, LCMT1, GNGT1, VDAC1, FLNB, BAHD1, RPL36AL, TNFRSF19, CIAO2B, SPATA16, ACTL10, TJP2, ANAPC16, WASHC3, TSPAN8, CCL1, COLEC12, TVP23A, CILP, AIF1, GPR157, TNIK, MPHOSPH6, CD40, PARK7, MT-ND6, SMARCA4, SCGB1D4, ITLN2, UCK2, POLD1, TMEM167A, SFTPB, CIMAP1B, FKBP2, COX6B2, REN, ST8SIA1, INTS3, NRL, LRMDA, SCGN, LAP3, LGALS9, FMNL2, RTCA, ELMO1, TSPAN17, BMP2K, DNER, HES4, ACKR1, CEACAM1, ST8SIA4, WFDC2, IL4I1, POLR2K, RNF5, ATF5, LRRC8B, NOX1, FATE1, DCC, ICA1, ELAPOR1, CLDN18, CTHRC1, EIF4A2, ANKRD22, GCNT2, CADPS, CDX1, GPSM3, DHRS9, COX20, SEMA4C, CHPT1, TRIM43, AKIRIN2, IL18, TFPI, AHSP, MRPS33, FYB1, GABRA4, HOXC8, RAB13, C1QTNF3, LSR, PRRX1, HLA-C, LINGO2, GRHL3, IDO1, ATP5ME, COX8A, FNBP1, TNNI2, HOOK3, TXNDC17, VIM, PLD5, JUP, SST, RHOG, SFTPA2, TBC1D8
